Paper: PMC4758954
Source: Rummagene, which extracts columns of genes from supplementary tables. Genes are given as human symbols even where the study used another organism, and not in the table's order.

Column: elife-08881-supp1.xlsx-Sheet1-Table_S1_Genes_related_to_RNA_granules_that_are_misregulated_in_brain_tissue_from_C9ORF72_patients
Caption: specifically, were overrepresented among mRNAs in samples from the diseased brains (Table 2 and **Supplementary file 1**)  Genes related to RNA granules that are misregulated in brain tissue from C9ORF72 patients.Lists of the RNA binding proteins upregulated or downregulated in cortical samples from C9orf72 patients (Donnelly et al., 2013). Analysis is presented in Table 2.DOI: http://dx.doi.org/10.7554/eLife.08881.018
Genes (167): ADAT2 AGFG1 ANGEL2 ANKRD17 AQR ASH1L ATXN2 BCDIN3D BCLAF1 CAPRIN2 CCNT1 CDC5L CNBP CNOT2 CNOT4 CNOT6 CNOT6L CNOT9 CPSF2 CPSF6 CSTF3 CWF19L2 DBR1 DCP2 DDX5 DDX50 DDX60L DICER1 DNAJC21 DUS4L DZIP1 EED EIF2AK2 EIF2AK3 EIF2B5 EIF2S3 EIF3E EIF3M EIF4A1 EZH2 FAM120C FTO FUBP1 FXR1 G3BP1 GNL2 GNL3L GPATCH8 HELZ HNRNPA1 HNRNPA2B1 HNRNPA3 HNRNPH1 HNRNPR IGF2BP3 INTS10 INTS6 INTS8 IPO8 KPNB1 KRR1 LARS1 LUC7L LUC7L3 MBNL1 METTL14 MRPS14 MRPS21 MRPS27 MRPS30 MRPS31 MTREX NCBP1 NOL11 NOP58 NOVA1 NSUN6 NUP153 OAS2 PABPC1 PAPOLA PATL1 PCBP2 PDCD4 PEG10 PPWD1 PRKRA PRPF3 PRPF39 PRPF40A PSIP1 PSPC1 PUM2 PURA PURG PUS10 PUS7L RARS2 RBBP6 RBM15 RBM25 RBM26 RBM28 RBM39 RBM45 RBMS1 RBMX RC3H2 RO60 RPL10 RPL21 RPL41 RPL5 RPS7 RRP15 SART3 SETX SF3B1 SMAD4 SMAD5 SMG7 SNRNP200 SNRNP40 SNRNP48 SNRPA1 SNRPE SON SRFBP1 SRRM1 SSB STN1 SUZ12 TARDBP TARS1 TCERG1 THOC1 THOC2 TIA1 TIAL1 TLR7 TNPO3 TNRC6A TNRC6B TOP1 TRA2B TRMT61B TUT4 TUT7 UTP18 UTP23 XPO4 XPO7 XRN1 YTHDC2 YTHDF3 ZC3H12C ZC3H14 ZC3H6 ZC3H7A ZC3H8 ZC3HAV1L ZCCHC7 ZCCHC9 ZFC3H1 ZNF638 ZRANB2 ZRSR2

Column: elife-08881-supp1.xlsx-Sheet1-Unnamed_5
Genes (129): A1CF AARS2 AARSD1 ADAD2 ADAT3 AIMP2 APOBEC3H CDK9 CPSF1 CTU2 DAZ1 DAZ2 DDX49 DDX51 DDX54 DGCR8 DHX37 DKC1 DNAJC17 DND1 DRG2 EEF1A2 EEF2 EIF3B EIF4E1B ENDOG ESRP2 ESS2 FARSA FASTK GTF2F1 GTPBP3 HDLBP HEXIM2 HNRNPL IGF2BP1 INTS1 IPO4 JAKMIP1 LIN28A LONP1 MEPCE MEX3A MEX3B MEX3D MOV10L1 MRM2 MRPL10 MRPL12 MRPL28 MRPL36 MRPL4 MRPL49 MRPL54 MRPL57 MRPS12 MRPS26 MRTO4 NOC2L NPM3 NSUN5 NUDT16L1 NUTF2 OASL PDCD7 PES1 POLR2E POLR2L POLRMT POP7 PPAN PPARGC1B PPP1R8 PTCD1 PTGES3 PUF60 PUS1 PUSL1 PWP2 QTRT1 RAVER1 RBM15B RBM20 RBMX2 RBMXL2 REXO1 REXO4 RNF113A RPL13A RPL18 RPL21 RPL3 RPL7 RPS17 RPS2 RPS5 RPS8 RPUSD1 RRP12 RRP9 RUVBL2 SAP18 SCAF1 SKIC2 SNRPD3 SSU72 TAF15 TBL3 TCOF1 TDRD1 TDRD6 TERT TOE1 TRPT1 TUFM UBA52 UBTF VARS1 XAB2 XRCC6 YRDC ZC3H12A ZC3H12D ZC3H18 ZC3H3 ZC3H4 ZC3H7B ZC3HC1 ZFR2

Column: elife-08881-supp1.xlsx-Sheet1-Unnamed_10
Genes (86): AGFG1 ANGEL2 AQR ATXN2 BCLAF1 CAPRIN2 CDC5L CNBP CNOT2 CNOT4 CNOT6 CNOT6L CNOT9 CPSF2 CPSF6 CSTF3 CWF19L2 DBR1 DCP2 DDX5 DZIP1 EIF2AK3 EIF2B5 EIF3E EIF3M EIF4A1 FTO FUBP1 FXR1 G3BP1 HELZ HNRNPA1 HNRNPA2B1 HNRNPA3 HNRNPH1 HNRNPR IGF2BP3 KPNB1 LUC7L LUC7L3 MBNL1 METTL14 NCBP1 NOVA1 PABPC1 PAPOLA PATL1 PCBP2 PDCD4 PPWD1 PSIP1 PUM2 PURA PURG RBBP6 RBM15 RBM25 RBM26 RBM39 RBM45 RBMS1 RBMX RC3H2 SETX SF3B1 SMG7 SON SRRM1 TARDBP TCERG1 THOC1 THOC2 TIA1 TIAL1 TNPO3 TNRC6A TNRC6B TRA2B XPO4 XPO7 YTHDC2 YTHDF3 ZC3H14 ZNF638 ZRANB2 ZRSR2

Column: elife-08881-supp1.xlsx-Sheet1-Unnamed_15
Genes (45): A1CF ADAD2 CPSF1 DAZ1 DAZ2 DND1 DRG2 EIF3B EIF4E1B ESRP2 ESS2 FASTK GTF2F1 HDLBP HNRNPL IGF2BP1 IPO4 JAKMIP1 LIN28A MEX3A MEX3B MEX3D MOV10L1 MRTO4 NUTF2 POLR2E POLR2L POLRMT PPAN PUF60 RAVER1 RBM15B RBM20 RBMX2 RBMXL2 RUVBL2 SAP18 SCAF1 SKIC2 SSU72 TAF15 TUFM XAB2 XRCC6 ZC3H3

Column: elife-08881-supp1.xlsx-Sheet1-Unnamed_20
Genes (54): AAK1 AKAP9 ALS2 ANAPC1 ANKRD17 APC ARHGEF12 ARID2 ASH1L ATF7IP CAMSAP2 CCSER2 CREBBP DICER1 DST ELMO2 EP300 FAM91A1 HIPK3 KAT6A KDM5C KLC1 KMT2A KMT2E MED13 MED13L MIB1 NCOA2 NCOR1 NEDD4 NRIP1 NUP98 PCNX1 PDE4DIP PIKFYVE PUM2 RC3H2 REV3L RPRD2 SETD5 SETX SMARCA2 SOBP SON SPIRE1 SPTBN1 TCF4 TNKS TNRC6B TRIO TSPAN7 UBR5 USF3 XPO7

Column: elife-08881-supp1.xlsx-Sheet1-Unnamed_24
Genes (88): ADCY5 ADGRL1 AGAP3 AGRN ALDOA APBB1 ARHGAP23 ARHGEF11 ASIC2 ATG2A ATG9A ATP13A2 BAG6 BCL9L BLTP2 BRSK1 BRSK2 CACNB3 CASKIN1 CELSR2 CEP170B CKB CPLX2 CPT1C CTBP1 DAGLA DGKZ DIDO1 DOT1L EEF1A2 EEF2 EHMT2 EXTL3 FBXL16 FBXL19 GRK2 GTF3C1 HCN2 HDLBP HERC2 INTS1 IPO4 IQSEC3 KCNH3 KCNT1 KIF1A KIFC2 LINGO1 LMTK1 LYNX1 MAP7D1 MAPK8IP1 MTCL1 NACAD NCOR2 NEURL4 PACS2 PINK1 PIP5K1C PLCH2 PTPN5 RAP1GAP RAP1GAP2 RTN4R RUSC1 RUSC2 SCAF1 SLC4A3 SMARCC2 SMPD3 SPEG SPRN SPTBN2 SRCIN1 STK25 STRN4 SYNPO TAOK2 TLN2 TMEM151B TNK2 TPPP TRIM3 TSC2 TTBK1 WNK2 ZC3H4 ZC3H7B

Column: elife-08881-supp1.xlsx-Sheet1-Unnamed_28
Genes (67): AGFG1 ARID5B ARNT ASH1L AVL9 BCL2A1 CBLB CD180 CLEC2D CMTM3 CNOT6L CREM CYLD DGKD EED ENPEP EXOC2 GARRE1 GBP1 HIF1A IFI16 IL1R1 KLF6 KLF7 LAMA3 LCP1 LCP2 LMAN1 LYST MALT1 MBNL1 MGAT4A MIB1 N4BP2 PAG1 PCGF5 PDCD4 PDE3B PDE4DIP PTPN2 PTPRC PTPRK RAB7A RB1 RBMS1 RNF145 RPS6KA5 RSBN1 SMARCA2 SMCHD1 SNX9 SOS1 SSH2 STAT4 STK4 STN1 TLR6 TNRC6B TRIM22 TRIO UBE2K UBTD2 USP12 USP15 WASL YLPM1 ZRSR2

Column: elife-08881-supp1.xlsx-Sheet1-Unnamed_32
Genes (35): ACOXL ACTN4 ADAMTSL4 ARHGAP10 ARSJ B3GNT6 C3orf18 CCND3 CD6 CEACAM1 COL25A1 DIDO1 ENPEP GCNT1 GRAP2 GSDMD HJV IL22RA2 IL2RB IRF4 KDM2B LRRC61 MEOX1 MYOM2 PIGV PTGER2 RASSF5 SENP3 SPTLC1 TG WDR25 XPNPEP2 ZBP1 ZC3H3 ZC3H4
